Paper: PMC4524789
Source: Rummagene, which extracts columns of genes from supplementary tables. Genes are given as human symbols even where the study used another organism, and not in the table's order.

Column: v1.xml-Table_2-Gene
Genes (11): CD58, CYP27B1, TYK2, IL2RA, IL7R, IRF8, TNFRSF1A, CBLB, EVI5, CD6, PRKCA
